Paper: PMC12146619
Source: Rummagene, which extracts columns of genes from supplementary tables. Genes are given as human symbols even where the study used another organism, and not in the table's order.

Column: mmc1.pdf-20-5_Elf4
Genes (6): ELF3, ETV4, ETS1, ERG, ELF5, FLII

Column: mmc1.pdf-28-CES1
Genes (22): MFSD12, LY6E, TNIP2, CCL4, MAPK6, C1orf122, HK2, STIP1, NAPA, MT1X, SLAMF7, IFITM3, TMSB10, ITGB7, IFI6, SPHK1, PSME2, CEBPB, HLA-F, RBM47, S100A8, PGD

Column: mmc1.pdf-28-LGALS9
Genes (21): XAF1, APOL6, IFIT3, EPSTI1, PARP14, NBN, PSMB9, HAPLN3, RSAD2, APOL2, RNF213, MX1, ANKRD22, GBP2, FCGR1A, TAP1, ISG15, IRF1, IFITM1, SECTM1, NMI

Column: mmc1.pdf-31-Target_gene
Genes (17): ICAM1, IDO1, HMOX1, IRF1, DUSP1, GPAT3, TBP, CXCL10, IRAG2, GBP5, SOCS3, ITGB5, CCR2, FCGR1A, CCL2, PLAUR, CD68
